Paper: PMC6875034
Gene lists read by software from the paper's tables and supplementary files (Rummagene). Names were converted to human gene symbols, whatever the organism studied; row order is not kept.

Column: 4683272.f1.docx-1-Gene_Symbol
Caption: Table S1: list of total proteins from membrane-free stem cell component (MFSCC) using Nano-LS/MS analysis. Table S2: list of proteins from MFSCC that are involved in the integrin signaling pathway. Table S3: list of proteins from MFSCC that are involved in the inflammatory-mediated pathway. Table S4: list of proteins from MFSCC that are involved in the wound healing pathway. Table S5: list of proteins from MFSCC that are involved in the cellular detoxification pathway. Figure S1: cytotoxic effect of MFSCC on RAW264.7 by LDH assay. RAW264.7 macrophage cells were treated with MFSCC at the indicated concentration of 0.1 to 3 μg/mL for 24 h. Cell cytotoxicity assay kit (Duzen Bio Co., Ltd., Guro-gu, Republic of Korea) was used, according to the manufacturer's instructions  Click here for additional data file
Genes (19): ACTN1 ACTN4 COL12A1 COL14A1 COL1A1 COL1A2 COL6A1 COL6A2 COL6A3 FLNA FLNB FN1 ITGA5 ITGAV ITGB1 ITGB3 LAMC1 TLN1 VCL

Column: 4683272.f1.docx-2-Gene_Symbol
Genes (9): CAMK2D COL12A1 COL14A1 COL6A1 COL6A2 COL6A3 ITGB1 MYH10 MYH9

Column: 4683272.f1.docx-3-Gene_Symbol
Genes (36): ACTN1 ANXA1 ANXA2 ANXA5 C1QBP CD36 CD59 CD9 CLIC1 COL1A1 COL1A2 CPQ EGFR EHD2 FAP FLNA FN1 GSN HSPB1 ITGA5 ITGB3 KRT1 MYH10 MYH9 MYL12A MYOF P2RX4 PDGFRB PKM PRCP S100A8 S100A9 SERPINE2 THBS1 TLN1 VCL

Column: 4683272.f1.docx-4-Gene_Symbol
Genes (17): ALB CD36 GSR GSTM1 GSTM2 GSTO1 GSTP1 PRDX1 PRDX2 PRDX3 PRDX4 PRDX6 S100A9 SOD1 TXN TXNDC17 TXNRD1
